Paper: PMC12069654
Source: Rummagene, which extracts columns of genes from supplementary tables. Genes are given as human symbols even where the study used another organism, and not in the table's order.

Column: 41598_2024_Article_82175.nxml-Table_2-Gene
Genes (6): A1BG ACO1 GAPDH HSPA5 IGF1 SLC27A5
